Gene lists read by software from the paper's tables and supplementary files (Rummagene). Names were converted to human gene symbols, whatever the organism studied; row order is not kept.

Genes (5): MAPK1 AKT2 CDK5 AKT1 CDK1
Column: mmc2.xlsx-Sheet1-SUPPLEMENTAL_TABLE_S2_Brumbaugh_et_al
Caption: CMCG kinase families. All kinases were active and capable of phosphorylating numerous control substrates (**Table S2**)  Table S2. Phosphopeptides, <1% False Discovery Rate, from Control Substrates, Related to Figure 3

Paper: PMC3966117
